Paper: PMC11312252
Gene lists read by software from the paper's tables and supplementary files (Rummagene). Names were converted to human gene symbols, whatever the organism studied; row order is not kept.

Column: foods-13-02355.nxml-Table_5-Cereal_Bars
Genes (5): C3, HAL, RLN2, BSG, C2
